Paper: PMC11324662
Gene lists read by software from the paper's tables and supplementary files (Rummagene). Names were converted to human gene symbols, whatever the organism studied; row order is not kept.

Column: 401_2024_2785_MOESM2_ESM.xlsx-STab2-Unnamed_4
Genes (26): ASXL1, MSH3, PIK3R1, GNAS, H3-3A, CIC, IDH2, CTCF, RB1, SMARCB1, CARD11, TERT, TRAF7, TSC1, TP53, PTPN11, MSH6, FUBP1, SETD2, NF2, PIK3CA, KMT2D, IDH1, EGFR, ATM, ATRX
